Paper: PMC9483607
Source: Rummagene, which extracts columns of genes from supplementary tables. Genes are given as human symbols even where the study used another organism, and not in the table's order.

Column: JZhejiangUnivSciB-23-9-705.nxml--Cytokine
Caption: Kemp, 2002; Akdis et al., 2016; Chinthrajah et al., 2016; Shik et al., 2017 (**Table 1**)  Th2 differentiation/secreted cytokine profilesIL-2IL-4IL-6IL-27IL-17E (IL-25)IL-33IL-31IL-3IL-5IL-10IL-13
Genes (9): IL10, IL13, IL2, IL27, IL3, IL31, IL4, IL5, IL6
